Gene lists read by software from the paper's tables and supplementary files (Rummagene). Names were converted to human gene symbols, whatever the organism studied; row order is not kept.

Genes (11): CD4 CD86 CD8A FAP KRT19 MAP1LC3B MSR1 NCR1 PDPN ULK1 VEGFA
Column: 12276_2025_1590_MOESM1_ESM.docx-1-Protein

Paper: PMC12800254
